Paper: PMC3982400
Source: Rummagene, which extracts columns of genes from supplementary tables. Genes are given as human symbols even where the study used another organism, and not in the table's order.

Column: v1.xml-Table_1-Chemokine_fragment
Genes (8): CXCL9, CCL2, CCL1, CCL21, CCL17, CCL20, CCL28, CCL4
